Paper: PMC10181939
Gene lists read by software from the paper's tables and supplementary files (Rummagene). Names were converted to human gene symbols, whatever the organism studied; row order is not kept.

Column: 41588_2023_1367_MOESM4_ESM.xlsx-Supp_Table_1_-_genes-Gene
Caption: locus, the antigen presentation machinery, interferon (IFN)-γ signaling pathway, the programmed cell death ligand **1**  Supplementary Table 1 Pathways and genes involved in genetic immune escape. Table 2 Dataset metadata and cancer-type representation
Genes (21): HLA-C, HLA-A, STAT1, IFNGR1, TAP2, TAP1, IRF2, CD274, SETDB1, B2M, HLA-B, CIITA, APLNR, CALR, RFX5, IFNGR2, CD58, NLRC5, JAK2, TAPBP, JAK1

Column: 41588_2023_1367_MOESM7_ESM.xlsx-dndscv_results_hartwig-gene_name; 41588_2023_1367_MOESM7_ESM.xlsx-dndscv_results_pcawg-gene_name
Caption: NSCLC and DLBCL as well as the pan-cancer cohorts (Fig. 4d,e and Supplementary Data **3**)  Positive selection in HLA-I and non-HLA-I genes
Genes (19): CD58, APLNR, JAK2, CIITA, HLA-C, JAK1, B2M, CALR, TAP1, RFX5, TAP2, IFNGR2, STAT1, NLRC5, TAPBP, HLA-B, HLA-A, IFNGR1, IRF2

Column: 41588_2023_1367_MOESM7_ESM.xlsx-cnv_results_hartwig-gene; 41588_2023_1367_MOESM7_ESM.xlsx-cnv_results_pcawg-gene
Caption: NSCLC and DLBCL as well as the pan-cancer cohorts (Fig. 4d,e and Supplementary Data **3**)  Positive selection in HLA-I and non-HLA-I genes
Genes (19): STAT1, B2M, TAP2, HLA-B, IFNGR1, SETDB1, JAK2, JAK1, CD274, NLRC5, HLA-C, CIITA, TAPBP, IRF2, IFNGR2, HLA-A, RFX5, CALR, CD58

Column: 41588_2023_1367_MOESM8_ESM.xlsx-Drivers-gene
Caption: screened molecular features alongside their cancer type-specific significance coefficients are available in Supplementary Data **4**  Tumor genomics and clinical features and GIE association
Genes (457): CBL, SH2B3, USP8, CDC73, PDE4D, BIRC3, PHF6, IRF2, RAF1, SAV1, RNF111, FBXO11, H1-2, DOCK8, KRTAP5-5, BRAF, KMT2B, OR4F21, KEAP1, TBX3, SMC3, FOXO3, MED12, HNF1A, MAP3K1, NRG1, FAT1, PIK3R1, NF1, GMDS, ETS2, NAALADL2, ZMYM3, ERBB4, HLA-C, RAD50, SDHD, CNOT3, SPTAN1, MEGF6, MAP3K21, ARHGAP35, ERBB3, GNAQ, CD274, HLA-B, PTPN11, FGF3, ARID1B, WEE1, MDM4, SMARCB1, FOSL2, FH, EEF1A1, RSF1, RPL22, SDHAF2, CHEK1, PIK3CA, VEGFA, STK11, USP22, NTHL1, COL2A1, MCL1, MYC, MAX, PBRM1, KMT2A, TSC2, VHL, TENM1, CDH10, TCF12, NTRK3, LRRN3, MAP2K4, RACGAP1, ZIM3, DROSHA, RAD51D, MYD88, ATM, IMMP2L, KLF4, CHD1, ERCC2, PPP2R2A, MDM2, CREBBP, TSC1, CTNNA1, IRS2, EP300, AR, TSHR, CCND2, ACVR1, CHD4, TRAF7, MEN1, TP63, CSMD1, KIT, ZRSR2, CASP8, RARG, SGCZ, MYCL, CD79B, FLCN, G6PD, RBM10, ACVR2A, CSF1, GSTP1, SDHC, CUL3, ZBTB20, CALR, EPCAM, MTHFR, TBL1XR1, ZBTB10, KANSL1, MET, ERBB2, CD44, FGFR2, BARD1, IGLL5, BCL9L, CHEK2, CIC, PMS2, ZFX, PTEN, FBXL17, NCOR1, IL7R, GSK3B, SMARCD1, ABCB1, FANCL, JAK3, GPS2, NRAS, PRKACA, IL1RAPL1, MYOD1, AXIN2, KMT2C, NTRK1, ETNK1, KLF5, POLE, EYS, TP53, JAK2, ATG7, PTPRB, HLA-A, CEBPA, CDK4, SPRED1, AFDN, MAP2K1, MLH1, FNTB, PABPC1, BMPR2, IKBKB, PML, TRIM51, ZNF521, ZFP36L2, FOXL2, MUTYH, EGFR, ADAM30, TOP1, CSF3R, MAP3K13, GPHN, RAC1, BRCA2, ELF3, PLCG1, DPYD, CACNA1D, CDH1, FOXA1, STAG2, RPL10, MGMT, ERG, NSD1, SF3B1, CUX1, B2M, GTF2I, FLT3, PARD6G, MAP2K2, CD79A, CDX2, AGBL4, FLT4, U2AF1, DAXX, ANK1, AXL, AMER1, CCND3, NOTCH1, PAX5, CYLD, NFKBIE, DEPDC5, SMAD2, SRC, RAD51C, RUNX1, SMAD3, PHOX2B, RET, SDHA, MPL, EPAS1, SOCS1, OR11H1, BRCA1, SPEN, ERF, PLXNB2, EZH2, DNMT3A, MST1R, GATA2, H3-3A, HNRNPA2B1, STAT3, CARD11, SEMG2, GNAS, NT5C2, POT1, CTNNB1, FHIT, CTCF, ZFHX3, KRT5, BCL2, PPM1D, ARID5B, ARID2, H3C13, TGFBR1, TG, SMARCA1, POLD1, NOTCH2, ZNRF3, APC, GNA11, OR4N2, EIF1AX, EPHA2, FOXP1, CCSER1, IKZF1, DDR2, DICER1, XRCC1, RXRA, ARID1A, PTPRN2, ABL1, PIK3R4, SOX9, CCND1, PALB2, SPATA31A7, TET2, KDM5C, GATA3, PDGFRB, CDC50A, CBLB, CBFB, AJUBA, KDR, STAT5B, ZBTB7B, DGCR8, ALK, SMAD4, LSAMP, BCOR, MYCN, PUDP, LRP1B, NFE2L2, MSH2, KCNJ5, TMPRSS2, MACROD2, CDKN1A, PPP2R3B, AKT1, ROS1, IDH2, MIPOL1, EML4, UBR5, PRDM1, BRD7, PARD3B, PTPN13, CSF1R, KDM6A, SOX4, ALB, BMPR1A, RASA1, ZNF703, PIM1, PPP1R15A, ITGAV, SETBP1, UGT1A1, ZNF217, ATR, TYMS, LMBRD2, AXIN1, DNM2, LZTR1, PRKAR1A, CDK12, ZFP36L1, ITGA9, CD58, BTK, TGFBR2, SRSF2, GATA6, RYR1, MSH6, WWOX, ANKRD11, HIF1A, PTK6, CASZ1, ZMIZ1, ATP2B3, TNFAIP3, NIPBL, CDKN2C, PRKN, FLT1, RB1, LATS2, ACVR1B, TGIF1, TNFRSF14, RPS6KA3, USP32, H3-3B, MAP2K7, RAD54L, XPO1, CDKN1B, WWC3, RPL5, ATRX, PTPRD, DDX3X, KRAS, CRLF2, PDGFRA, FAT4, CXCR4, DLG2, IDH1, MITF, GRIN2A, FOXA2, TOP2A, RHOA, PPP6C, SETD2, SIX1, STS, ATP1A1, FOXQ1, RNF43, IL6ST, C21orf91, GATA1, TERT, SIX2, BRIP1, H3C2, ARAF, TPMT, TCF7L2, PTCH1, DIAPH2, SMARCA4, USP28, ZNF750, NPM1, HRAS, SMO, CDKN2A, ASXL2, RAD51B, ASXL1, RHOB, MTOR, PREX2, NTRK2, FGFR3, DMD, NEGR1, KMT2D, NCOA2, FBXW7, PARD3, PPP2R1A, JMJD4, MGA, BAP1, HOXC13, MECOM, CDK6, SDHB, PDYN, FGFR4, PSIP1, NF2, RAD21, SUFU, SMTNL2, IGF1R, SPOP, SLCO1B1, FGFR1, CCNE1, JAK1, TPTE, ESR1, WT1, AMBRA1, FUBP1
